Paper: PMC12834991
Gene lists read by software from the paper's tables and supplementary files (Rummagene). Names were converted to human gene symbols, whatever the organism studied; row order is not kept.

Column: 41598_2025_Article_33301.nxml-Table_7-Function; 41598_2025_Article_33301.nxml-Table_14-Function
Genes (5): ATP5PF, F2, F3, F5, F7

Column: 41598_2025_Article_33301.nxml-Table_8-Function; 41598_2025_Article_33301.nxml-Table_15-Function
Genes (5): F10, F11, F12, F8, F9

Column: 41598_2025_Article_33301.nxml-Table_16-No; 41598_2025_Article_33301.nxml-Table_17-Function; 41598_2025_Article_33301.nxml-Table_18-Function
Genes (10): ATP5PF, F10, F11, F12, F2, F3, F5, F7, F8, F9
